Paper: PMC2850603
Source: Rummagene, which extracts columns of genes from supplementary tables. Genes are given as human symbols even where the study used another organism, and not in the table's order.

Column: v1.xml-Table_4-Gene_symbol
Genes (5): AKAP1, DKC1, LSM1, OIP5, SLC29A1
